Gene lists read by software from the paper's tables and supplementary files (Rummagene). Names were converted to human gene symbols, whatever the organism studied; row order is not kept.

Genes (5): ARMC9, DCDC2, DCDC2B, KATNIP, MAP9
Column: v1.xml--Unnamed_1

Paper: PMC8052387
